Paper: PMC11596696
Gene lists read by software from the paper's tables and supplementary files (Rummagene). Names were converted to human gene symbols, whatever the organism studied; row order is not kept.

Column: supplementary_file_4_(gwas_support_genes)_bbae626.xlsx-ad_hc_group-Gene; supplementary_file_4_(gwas_support_genes)_bbae626.xlsx-ad_minus_hc-Gene
Genes (47): ABR ACSL1 AKNA ALPK1 ARHGAP6 ARHGEF6 CD163 CD163L1 CD84 CLEC7A CPED1 CSF2RA CTSB DIAPH2 DOCK2 ENTPD1 FCGR2A FCGR3A H2AC6 HAVCR2 IL6ST IQGAP2 IRAK3 LAPTM5 LCP2 LPAR6 LY75 LY86 MERTK MS4A4A MS4A4E MSN P2RY12 PIK3AP1 PIK3R5 PLAGL1 RASGEF1C SAMSN1 SCIN SH3RF3 SLCO2B1 SOCS6 SP100 SRGN TRPM2 USP6NL WNT2B

Column: supplementary_file_4_(gwas_support_genes)_bbae626.xlsx-ad_as_label-Unnamed_0
Genes (43): A2M ALPK1 AOAH APBB1IP ARHGAP15 ARHGAP24 BLNK BMP2K BNC2 C3 CD163 DOCK2 DOCK8 FLI1 FYB1 IKZF1 INPP5D KYNU LAPTM5 LHFPL2 LPCAT2 LRMDA LYN MAML3 PALD1 PIK3R5 PTPRC RASGEF1C RBM47 RNASET2 RUNX1 SAMSN1 SCIN SLCO2B1 SRGAP2 SRGAP2B ST6GAL1 TBXAS1 TGFBR1 TGFBR2 TLR2 TLR5 WDFY4
